Source: Rummagene, which extracts columns of genes from supplementary tables. Genes are given as human symbols even where the study used another organism, and not in the table's order.

Genes (81): ABCC6, ACTA2, ACVRL1, ADAMTS10, ADAMTS2, ADAMTSL4, ALDH18A1, ATP6V0A2, ATP7A, B3GALT6, B3GAT3, B4GALT7, BGN, CBS, CHST14, COL11A1, COL18A1, COL1A1, COL1A2, COL2A1, COL3A1, COL4A1, COL4A5, COL5A1, COL5A2, COL9A1, COL9A2, DSE, EFEMP2, ELN, EMILIN1, ENG, FBLN5, FBN1, FBN2, FKBP14, FLNA, FOXE3, GAA, GATA5, GJA1, GORAB, HCN4, HRAS, JAG1, KCNJ8, LOX, LTBP4, MAT2A, MED12, MFAP5, MYH11, MYLK, NKX2-5, NOTCH1, PKD1, PKD2, PLOD1, PLOD3, PRDM5, PRKG1, PTPN11, PYCR1, RIN2, SKI, SLC2A10, SLC39A13, SMAD2, SMAD3, SMAD4, SMAD6, TGFB2, TGFB3, TGFBR1, TGFBR2, TGFBR3, TNXB, UPF3B, VCAN, ZDHHC9, ZNF469
Column: 41065_2020_170_MOESM1_ESM.xlsx-Sheet1-Supplementary_Table_1_Genes_associated_with_thoracic_aortic_aneurysm_and_dissection
Caption: Besides finding the FBN-**1**  Additional file 1: Supplementary Table 1. Genes associated with thoracic aortic aneurysm and dissection

Paper: PMC7788922
